Source: Rummagene, which extracts columns of genes from supplementary tables. Genes are given as human symbols even where the study used another organism, and not in the table's order.

Genes (5): SIGLEC1, BST2, APOBEC3G, MADCAM1, GAPDH
Column: pone.0161730.s012.docx-0-Gene
Caption: in vivo experiments. The fold difference (2-03940394Ct) is reported. Primer sequences are provided in **S1 Table**  Primer sequences for Sybr Green RT-qPCR.(DOCX)  Click here for additional data file

Paper: PMC5014349
